Paper: PMC11154778
Source: Rummagene, which extracts columns of genes from supplementary tables. Genes are given as human symbols even where the study used another organism, and not in the table's order.

Column: JCSM-15-1209-s011.docx-0-Gene_symbol; JCSM-15-1209-s003.xlsx-Target_Info-Gene; JCSM-15-1209-s002.xlsx-Gene-Gene; JCSM-15-1209-s002.xlsx-Gene_sarcopenia_vs_control-Gene
Genes (27): ANGPTL4 APLN BDNF BMP7 CTSB CXCL12 CXCL8 EPO ERFE FGF19 FGF2 FGF21 FNDC5 FST FSTL1 GDF15 IL15 IL6 IL7 LIF METRNL RBP4 SESN1 SESN2 SESN3 SPARC VEGFA
